Paper: PMC12018453
Gene lists read by software from the paper's tables and supplementary files (Rummagene). Names were converted to human gene symbols, whatever the organism studied; row order is not kept.

Column: 41586_2025_8735_MOESM3_ESM.xlsx-Supplemental_table_2-Supplemental_table_2
Genes (34): CGNL1 CLIP2 CNOT1 DDX23 DMXL1 DOCK4 FAM131B FKBP5 FLNB KIF3C KLC2 LARS2 MICAL3 MT-ND5 MTCL1 MYH10 MYH14 NAP1L2 NTRK3 PIP4K2B PPP1R9B PTMS PTPRD RAB11FIP3 RANBP2 RAPGEF4 ROBO2 SLC24A2 SMG1 SNRPN SPTBN4 TNRC18 USP24 ZFHX3

Column: 41586_2025_8735_MOESM3_ESM.xlsx-Supplemental_table_2-Unnamed_2
Genes (42): APOE ATP5PB ATP5PF CD9 CISD1 COX4I1 COX5B COX6C COX8A ELOB ENO1 FTL GAPDH GMPR GSTP1 LAMTOR1 LYRM4 MORF4L1 NDUFA11 NDUFA13 NDUFB3 NDUFB8 NDUFS7 NDUFS8 PEBP1 PSMA3 PSMB2 PSMB3 PSMB6 RPL18A SDHB SHISA4 SLC25A5 SLC48A1 SPCS1 SYNGR3 TECR TUBA1B UBB UQCR11 VDAC3 YWHAQ
